Paper: PMC10858511 (part 1 of 2)
Gene lists read by software from the paper's tables and supplementary files (Rummagene). Names were converted to human gene symbols, whatever the organism studied; row order is not kept.

Column: 12967_2023_Article_4821.nxml-Table_3-Protein
Genes (16): AMT PROM2 IL2RB DDX54 ITGAL NVL SLC17A9 MTMR6 FMR1 TFAP4 KRT79 TP53 BBX PHEX DHDH PCDHA13

Column: 12967_2023_4821_MOESM2_ESM.xlsx-HepG2-1-Mapped_Genes
Genes (206): SLC4A10 HSPB8 PSMB5 CARD16 RAB35 MZT2A JUP ZNF366 FN3KRP CTRB2 HSPA4 KLC4 METTL2A SNRPN KRT77 PRPSAP1 TCF12 NCOR2 SULT1A1 PTPRM POLR2G NDFIP2 ANP32A AGAP9 DDX17 TYK2 RUMY2 ITPR1 EIF2S3B USP9X ALG10B MYO1D CYFIP2 PPP2R1B SEC14L5 MYO1A UQCRH ELOVL7 DYNLL2 CLTCL1 FBXO6 BTRC SLC52A1 SMARCA1 BTF3L4 FNIP2 EIF5AL1 CDK6 PRMT8 BTBD1 DCAF4L1 SNRPA PRKCZ OSBPL1A RAB1B ITPKB DENND4A KRT3 RBM14 C4B_2 SATB1 KRT2 HPR HNF4G NCKAP1 APOBEC3D PCBP3 PABPC3 MTHFD1L NAPB MRFAP1 TUBB6 HOOK1 ALDOC TMEM183A KDM5D FOXQ1 SAR1B SEC61A2 YY1AP1 UBE2NL EFL1 STK26 DYRK1B SLC16A7 SEC23A HNRNPA1L2 TOP2B LSM14B UGGT1 PSMD4 ATL1 CTDSP1 DDX50 ACACB HACD2 ATP6V1B2 TIAM1 SLC47A2 RBM4B DHX38 CAMK1D KIF1A BHMT2 MORF4L1 KBTBD7 GSPT2 RASA4 ADGRA2 SRSF12 ANK3 AP1M2 PPP2CA CLIC1 APOBEC3F ORM1 KRT17 RABL2B SBF2 SIK1 PRKAR1B KANK4 SMARCA4 DUSP7 SLC6A8 CREBBP CSNK1A1L MYO1B EIF3C SEC11A HLA-G KRT28 ABCF2 ASAP2 TMED4 HNRNPA1L3 GNAZ VAMP3 EHD3 PLD2 ACSL5 TRPV5 NR2F2 TNPO1 CCNB2 CAB39 MBNL1 ABCC11 RPL3L MYL12A MTA3 RPL26L1 CTNNA2 ZNF248 ACOT1 YES1 DYRK4 SCN9A PSMA8 YWHAH ZNF143 SNX12 COPG2 GOLPH3 TMEM184B SH3BP1 POLR2J3 TUBG2 SPTB CSNK1E TRIM33 APOBEC3A UQCRFS1 SHKBP1 PAPSS2 JAKMIP3 AKR1C2 GK3 CELF1 DDX3Y MTMR2 ELMO2 ROCK1 TBX2 DNM3 MOB1A SPOPL PLEKHA1 CASP12 EIF4A2 PRMT3 BTG1 YY1 KCNK4 SNX25 TFCP2 PITPNA GMPR2 RILP CRKL HDAC1 HSPA2 G3BP1 ATP6V0D2 TAF15 ABCA6

Column: 12967_2023_4821_MOESM2_ESM.xlsx-HepG2-2-Gene
Genes (2458): RRN3 TTLL5 S100A9 PRDX1 AIP VCF1 PTBP3 WEE1 ADAM17 CTBP2 PITPNB KNL1 RPS26 KLHL8 USP9Y TCF25 FGFR2 PSMG4 UQCC4 VCP CTSD AMOTL2 PLK3 KICS2 NEU1 COX14 HNRNPF TATDN1 DDX3X NRDC ID3 ATP5F1A SRP68 ARHGAP17 PAPSS1 SF3B4 INVS CETN3 RTKN2 ARPC2 HMMR GYG1 NOP56 NOC4L H2BK1 BLOC1S1 ATP9B NPEPPS AFP UBE2B ZSWIM3 KIF13B NAXD ERMP1 RASA4B ITIH2 GAK SNRPE NCOA4 TSEN34 SHQ1 KIF14 RBMXL2 PRDX2 DEPDC1B DDX42 FN3K SESN1 GSR COX6A1 NBPF19 PSMD1 TMEM125 MRPL1 CARS2 CD109 DNAJC10 ANAPC5 KIF2C LRIG3 OST4 HBA2 DDX17 KDELR2 NCBP1 CCT7 TCF3 OCIAD1 EXOC2 CLTA ZNF318 LPCAT3 STAT1 ELP5 RAB11A HLA-B RTN4RL2 KDELR3 XPO1 ECT2 TOPBP1 GATB UBR5 RPN2 RDH11 DHRS2 SLC17A5 POLR1C PKN1 COMMD3 UNC119B NDUFB11 CLDN6 NUP107 H3C13 SPCS3 TCP1 MYO1B SEMA7A HNRNPA0 NLN RPL5 IFIH1 FAHD2A NDUFAB1 PMF1 VPS39 SMPD4 POGLUT2 DLG5 IARS1 DQX1 COL18A1 VPS53 ANAPC2 MOCOS MOGS SETX HNRNPLL SDHD NADK DSP TIMM17B MMP15 RPS6KA3 TBC1D22A ZMYND8 FLG2 SHOC2 INO80 FNIP2 NDUFB9 DAB2IP ADH1A G3BP2 ATP6V0A2 NDUFA13 ARMC6 STXBP4 UBA7 BIRC6 ECD MTUS1 RPS15 PIAS3 CENPN TMEM70 ABHD3 IMP3 DYNC1I2 ATP6AP2 CHAC2 GPAT3 CEP250 RAVER1 SETD1B RPL38 LTBR BAIAP2 FANCI CREBBP SAA4 MPST LMNB1 TRIM26 FAM120A EIF3CL APOA2 TMEM18 PPIB MTG1 GMNN CDC50A ADD3 ARHGAP35 AOC3 CYP51A1 IL6R UPF2 PARP12 ATG101 TMEM69 AP1G1 MPC2 ATP8B1 PTK2 ABCC6 SMS LINGO1 RPS13 CORO1B TBX3 SMPDL3A BBS1 WASHC1 CRLF1 NPRL3 RALGAPA2 LLGL2 HSD17B2 GNB5 CYP2S1 ARFIP2 CDC27 LRRC8E ZNF724 CYB5B DUSP3 XPR1 MORF4L2 TUBGCP2 PPCDC PLOD1 SNAPC1 SLC1A5 CCDC59 CRAT TMPO BUB3 ENTPD8 PABPC4 PIEZO1 PIP DKC1 ISOC1 EEF1G USP13 POLR3A PSMC5 HNRNPDL EIF4E APOOL CSNK1D KRT78 ZMYM3 SLC38A5 SEC23IP KCNAB2 PNP ARL17B ATOSA RPS3A PLA2G15 DENND4C SNX7 CYC1 ERGIC3 ZSWIM5 NAE1 ORC4 TRIP4 ACOT2 TRIM28 HNRNPD SCARB2 HNRNPU DLGAP5 CAVIN1 PTPA ATP5PB PIK3CD FEM1C LDLR NUP93 SUPT16H ATG5 ACTR3 SPAG7 AHNAK BZW2 SHCBP1 ESYT1 TXNRD3 DDX24 DCLRE1A ABCB6 TIMMDC1 BNIP3 RBBP7 TTC13 FANCD2 SPATC1L DDOST MT-CYB RALY OGFOD2 NCAPH CP MTM1 BRD4 CTNNBL1 SLC16A3 RWDD1 FLNB GAA IPO7 COX7A2 AMFR RNASEH2C SF3B1 CNOT1 ITGB1 GAPVD1 MOB1B GNA13 RMC1 ERI3 AQR MVP ASNS SERPINA6 LITAF SND1 CES3 ABCC1 PEG3 PSMD8 APOC3 GTPBP4 JAGN1 PLXNB2 HEXD MOV10 YWHAG PGM1 DDX6 CEP76 NOL9 RPS8 NEU4 SERPINA7 PKN2 POLL GRB2 SEPTIN9 HSP90AA1 ERRFI1 SBNO1 WDR35 SEZ6L2 OGT USP22 SLC41A3 HRNR LAMA5 CHEK2 ICE2 NUP188 PPM1G CERS2 DYNLRB1 TARDBP TSC2 MRGBP COPB1 RGL1 GPAM H2AC20 FAM171B TNS2 PHB2 HLA-E GFM1 ASB4 CTSA TGFB3 TIPARP ZRANB3 SC5D SCAF11 GNA11 LRIG2 CUL2 FOXO1 IL32 UBE2N CACNB4 ATP1B3 TMEM184A NT5DC1 ITPR2 DDAH1 PSMF1 MYO9A VDAC1 MRPS34 TOMM22 DMKN LACTB OLFM4 C2 IQGAP2 PASK SLC7A2 KRTCAP2 SLC7A1 NPM1 MYO1G NUP85 MSTO1 CYFIP1 MPC1 HSPD1 GGNBP2 ACTB SKIC2 ATP5F1B PREX2 GRPEL1 PSMB8 NHERF1 SMG1 ESPL1 KLB NDUFS3 ACLY CBLL1 PEX5 USP14 COX4I1 CLPB SUN2 PERP ABHD4 LGALS3 UCK2 CIAO2B PIGS HSPA12A ZYG11B RPS19BP1 EPS8 KDM3A RB1 NFIL3 SF3B3 HEATR5A DKK1 TRAPPC1 RPL3 SCD PSMD14 TMEM9B C15orf40 DSC3 CHCHD6 FKBP4 ARHGAP1 DDX49 PCSK9 MED23 TBC1D9B NBEAL2 SSR1 PARP8 PSMD6 IGBP1 CPSF1 PI4KB MED12 USP34 DSG1 PRDM4 HTT OSBPL10 ERO1A SKAP2 HIF1A PTCD1 BTBD2 SEC62 COXFA4 MRPL43 ISOC2 RFX7 POLR2C CLTC FDFT1 ELMO1 ODF2 CEMIP2 SELENON MTPN JAK3 PSME1 FUBP1 PDCD5 COX11 PRMT1 BAG6 HSP90AB1 RAB3GAP1 AMD1 AIG1 PFAS EDC4 GTF3C2 NTMT1 FBXL4 RNASET2 RPL35A MTX1 TMEM234 CAMK2N1 CFB GOT2 DECR2 STAT2 VAMP7 PRNP PARN ALPK1 VPS4B ANKS1A ARHGAP12 ACTR2 TNFRSF10D TSC1 ELAC2 SLC17A9 ATP6V1A SNRPD3 WRNIP1 HDAC11 SCRN2 TLN1 DNAJC16 TMPRSS4 GNS KRT10 GNAI3 COBL CASP14 BTF3 ANKRD16 PSMC4 PSEN1 CFI RFC2 BUB1 PABPC1 TGFBI STXBP5 CDK12 BPTF DYNC1LI2 GABARAP EIF3L HPS3 CENPB S100A4 MCM3 NDUFA5 SIN3A DDR1 DHX8 TARS1 DNMT1 PDCL3 NDUFB6 EIF3I BPIFB2 EIF2AK2 MRFAP1L1 TNFRSF19 LDHA PTRH2 CDC23 HGD GBA1 RICTOR KANK2 NECTIN1 FGGY PARP4 PPP6C DENND6A SACK1H CEP104 CASP4 ORC3 BDH2 PHF3 MCM7 PAK4 G3BP1 RBM34 KIAA0319L TEX10 PAICS WBP2 NECTIN3 DHX38 BHLHA15 ARL4A ERCC5 CSTF1 PYGL SLC25A13 RETREG3 GNPAT UBE2C CTSH NDUFC2 KIF11 NDUFA1 HAT1 ZNF3 TXN COG1 UNC93B1 UGT2A3 DIAPH1 WDR18 COX6B1 PRSS3 UQCR11 SNRNP200 H2BC17 RPS4X DCD ASXL2 DIDO1 GPX1 MBLAC2 ACSS3 SYS1 FTSJ1 CDK1 ZNF655 TMEM131 UCKL1 HNRNPC CSTA GPNMB EIF2A TCF4 AGPS AGMAT HSD3B7 PRR11 HAL ACTN4 MRPS28 IFT70A SEC31A CAVIN2 MBTPS2 BTBD3 HSPA1A NCSTN SLC35E3 BCAR1 NDUFS7 DPY19L4 WDR3 CYP2W1 CASTOR2 SRP54 PICK1 TYMS SNX14 UTRN EEF2 MAP4K4 MAPK3 ATP5MC1 CHMP2A FRY RTCA CDC14B NIP7 EPHX1 HMCES SLC38A2 CAMTA2 S100A7 SLC4A7 GPX3 HNRNPUL2 AOX1 FMO5 LEPROTL1 CNP HNRNPAB HSPA8 FBXO25 DDX19A SPPL2B CYP20A1 NDUFB4 BTAF1 MRPS33 TRIM37 TRIM27 HNF4A FTL SNX5 HDLBP HECTD1 ZSWIM9 BAIAP2L1 MAP3K8 GEMIN4 TTC8 SREBF2 CIB1 CARNMT1 SRGAP2 DCAF11 HSD17B4 RNF123 KLHL5 ODAM COX7B ZSWIM1 SRRD ALG6 APOA1 LYPLA2 NUDT22 SAMM50 NUFIP2 ATAT1 SQSTM1 ARFGAP3 POLR2L CLIP1 ERBB3 RIPK4 HIGD1A AP1M1 BLTP2 PSMA5 PSMB7 MTA2 PIGT APOBEC3B HNRNPH1 SPTBN1 PRKCI RAB1A H1-10 CAMTA1 KRT9 NUDT19 RERE CAPN1 COPS7A EPPK1 COX5A DHCR24 RPS5 ADPGK CPLANE1 SAT1 CUTA CCDC121 PGGT1B AHCY NDUFA7 AKTIP SFPQ TNS3 SERPINB4 KLC2 STARD7 CISD2 FBXO8 EIF3M PDHA1 PEMT IVNS1ABP MRPL54 NUP133 TMEM59 PTBP1 MPP1 RRBP1 C6orf132 SOX9 APOBEC3F MZT2B LGALS3BP CALML5 COX5B DCTPP1 IQGAP3 ESYT2 AXIN2 BCCIP CCNB1 H4C16 TPX2 NBPF1 AP2B1 MYORG CEBPA GTF2I UGDH STAT6 ALG10 ITM2C CCNI SPINK5 NCAPD3 SMC6 PDCD11 ZNF518B MRPL17 PCYOX1 HSPH1 AP5S1 MAU2 ATL2 UBE3A SDCBP HMGCR NFKB1 CCT3 NR2F1 FUCA2 CSNK2A1 RPS2 FNBP1 DYNLL1 KRT14 DNTTIP1 CTDSPL HM13 LARP4B IDH1 NBR1 SEH1L CCAR1 YJU2B FLII NONO SEC61A1 MT-ATP8 LIME1 FLVCR1 RNF114 AP3M1 HDAC10 SATB2 ZNF24 TMBIM1 DOCK7 LRPPRC AGRN UBE2D1 SLC16A1 ARHGEF3 SGK1 NREP SPG21 HNRNPM PDIA6 SULT1A2 MYO1C SMC4 RBM42 EMC1 SLC13A5 TNRC18 SLC38A6 ORAI3 IFT81 TSR1 SBF1 DTD1 DOT1L ASCC3 POLR2A SEC14L1 C5 TRPV2 CMTR1 RDH13 RPS19 ANKRD12 MTHFD1 SMIM20 CIP2A METTL9 SIK2 ORMDL2 NQO1 CKAP5 CEP192 CLASP1 ANKLE2 AGBL5 YIF1A ST3GAL1 GALK2 UPF1 RPS16 CIT PSMC3 PRKDC ARHGAP26 ANAPC7 EIF4G1 MTARC1 PSMD2 NFE2L3 RALGAPB ATAD2 FYN DGUOK CPD GHITM EDRF1 MFN2 DNAJB1 SLC35H1 SCN8A CDSN FBXL5 CST6 EEF1AKMT4 RHPN2 DUSP9 WDR12 JAK1 TULP4 POLR2H ADCK1 MT-ND2 ACOX3 BCAM DAPK3 TEX264 TIA1 PCM1 RPL15 MRPS7 KBTBD2 EPS8L2 GGPS1 PIKFYVE IREB2 CYP39A1 DCAF5 MAN2B2 ESCO2 AGO1 ZMYM2 C3 PLEKHM1 XPO6 ACTR10 FAM120B SERPINA3 TMEM147 RAD50 TBC1D9 DNAJB11 DRG1 LMBR1L SREBF1 HSD17B11 SLC6A11 MCRS1 MCU LYSMD1 IDH3A PAH CHRNB1 RPIA FANCM SRP9 SYNGR2 CDC25C CHMP6 POR EVPL EIF4A3 ZFPL1 HADHB RPS3 ACADM LDHB CCDC88A MCM4 COX7C TUBB HSPE1 GMPR TMEM141 CALU NOMO3 SDC2 AGK ARCN1 RPL17 APMAP ATAD1 RPL27 ST3GAL2 INF2 NT5DC3 COX8A PUS7L NAPA MSH3 HEBP1 FBXO21 CEPT1 SMC2 SPTLC2 TGM3 SLMAP FANCL SLC28A1 MYO18A ANO1 SHKBP1 ARMC1 HSDL1 CROT CRYL1 ACADVL EIF3K GSAP NLRP6 KCTD3 UBR7 UGT2B11 WDR36 CSN3 DICER1 KDM5C HNRNPR ASPM LAPTM4A CAB39L NUP205 SNTB2 DYRK2 CTNNAL1 MZT1 VDAC3 KLHL27 SHISA5 SLC23A1 BMS1 SEL1L3 EIF3A STT3B DUSP14 KIF1C STT3A PRR12 AK2 KLHL14 CTNNB1 TOMM7 MIF CLK3 EIF2AK1 PLSCR3 PFDN4 MYO9B TBX15 TPD52 BCAR3 UNG PPP2R2A CAPRIN1 FCSK GINS2 PPP2R5C POLR2J2 SERPINE1 TUT4 HUWE1 CDC6 ADAM10 TSG101 SLC25A3 NCAPD2 PSMD13 RPS17 CPQ ASPH TRMU GLT8D1 GRAP HLTF SF3B6 FUS UFD1 ZNF280C AKAP1 RPL7L1 TMEM181 SELENOF TRAPPC11 EEF1E1 APLP2 NELFA ZFR B3GALT9 NOP16 ANGPTL8 ZNF507 MAN1A2 GPAT4 NOLC1 ATP5F1E BCLAF1 WASHC5 UBE2D3 TPR NT5E NKD1 PLRG1 PCMT1 SPG11 CCDC51 SPP1 KBTBD6 C4orf33 TMC6 HBB SLC1A4 ERLIN1 ABCB1 CSTF3 EHD1 SMARCA5 PLIN2 LRRC59 UXT ZSCAN25 PSME3 KDM3B INTS11 NDUFB3 SLC2A1 PCNA TRIM15 IFI30 ABCD3 PSMD7 VPS54 ATP6V0D1 CHST14 ARFGEF2 RMND5B TGS1 PCCB RTRAF HIP1 SAMD8 TMEM209 PLK1 AGL RNF31 TIMM17A ZMYM4 PARK7 RPL18A NIPSNAP1 AKAP8L SLC38A10 PSMB6 AKR1C1 VPS13C GPATCH11 STAT3 EXOSC6 BABAM2 ETFB ARF5 MMP17 POLR3E RANGAP1 AAAS HSPA5 NUTF2 RNF103 TUBG1 STXBP3 HSPBP1 RTL8C RASAL2 SLC7A5 SCAP NDUFA2 HKDC1 GARS1 APP SOAT2 ILF2 CNDP2 RPUSD2 MX2 ROCK2 UQCRC2 COPG2 DOP1B HMGB1 TUT7 ATP5MK HDAC3 IST1 RPL35 SART1 GPC3 DZIP3 AGTRAP TFRC ANK2 UROD CHM TNRC6A STXBP2 MRPL19 DNM2 NAA50 FAH KRT1 MICU2 OSMR BUB1B DDX3Y SLC5A6 SLC2A9 DNAJA2 CDK7 TOP1 TPP2 MAN1A1 NUF2 GOT1 R3HDM4 KLHL24 NUDC EID2B TRPC1 TMEM175 ALB WTAP FOXP1 LRBA SRRM2 PLIN3 MYCBP GPX2 RNF111 ATXN2L SDHB WDR24 TIMM13 BAIAP2L2 NDUFA8 TXLNA FNIP1 IL17RB DUS3L FKTN AKR1D1 DPH1 EIF4A1 TRIM23 ATAD2B DHX15 POLRMT EXOC6B LCMT2 DYNC1H1 CDK5RAP3 FAM162A KLHL21 SYMPK VPS26A PRPF19 SEC22B AP3D1 SUPT5H ANKH WDR43 ZNF675 IFT52 KAT14 SSRP1 TENT2 SNRPC SLC25A14 EIF3D HNRNPA2B1 UEVLD METTL8 CTBP1 TMBIM6 HACD1 ZNF518A KHDRBS1 SEL1L MRPL41 EIF3E SLC6A14 FBXO2 WDR1 ZNF684 SLC25A11 GDI2 ZNF254 DCTN1 RPSA DGAT1 TOR1B BTG2 POLE GTF3C5 EXOSC7 AIFM2 DCTD ELOA TSEN15 ASH1L ETNK1 GDPD3 CKB RUFY1 DOCK6 TRIM2 HS3ST3B1 PLPP1 DCAF4 POTED CES2 FERRY3 EPB41L2 VAMP2 TMEM256 FOXJ1 SLC35B1 ASAP3 COPS8 CPEB4 KDM2A DHRS1 ELP2 PRC1 SERPINA12 NDUFB8 NGDN MYL12B ZNHIT3 AURKB CMIP TGFBR3 CCNE2 NFKB2 SEPTIN2 SRL EP400 KRT15 C1D STK17A FADS1 NUCLEOLIN CDK4 SLC52A2 COPA RPL6 NECAP1 CHN2 BBS4 DCAF13 FBH1 MYADM UTP18 C4A TTC7A PARP3 PPP6R3 PDCD6IP TRMT1 MTMR6 RHOC MARF1 NUP160 A1CF MELK OAS3 SACK1D AZGP1 FGG USP48 CCNJ TRAP1 RSL1D1 PEG10 ENTPD5 SYNE2 ANKEF1 ENY2 GBA2 SHC1 CD99 ANXA2 JMJD1C DDX1 MGST1 GTF2H5 RPL13 ILK RASL11A PPFIA3 LSM8 UBR2 FEM1A RPS15A FAIM ASAP1 ENPP1 ALDOA TTI2 EXT2 PPP5C ANPEP PTPMT1 VPS35 SPATS2L SUV39H2 RPL7A SKP1 VPS51 DPYSL2 DAP3 TNRC6B HIKESHI OBSL1 NDUFA12 MARCKSL1 TCAIM APOL2 URGCP TCP11L2 SRA1 TMED2 PIP5K1B PRRC2C ANKHD1 USP11 SMARCC1 RHOBTB1 PDE8B DRG2 PNO1 ENO1 CCT4 THRAP3 EIF2B4 POLR1B HP1BP3 MT-CO1 TDG TBC1D7 RPS10 MORN1 CRLS1 TRIM11 SKIL FOXL1 VDAC2 DSG2 CEP44 UQCRHL AKAP13 PLP2 SORL1 UBE2D2 SBF2 SAPCD2 ST6GAL1 FLOT2 HADHA RIOK1 PPP1CA APOL1 PEPD SLC23A2 CAND1 RMND5A DIP2B DNMT3B SRXN1 DRC10 P4HA2 THADA ABHD16A GTF2IRD1 DHX29 MTTP ELMOD2 ALG8 PCK2 FNDC3A RAB1B GAMT TFPI FRAS1 PISD SNRPG DOCK4 MRPL30 LMO7 MRPL23 PRPF6 NCOR1 ABCC2 TTLL4 CLIC4 TXLNG TRUB2 SRPRA CYP27A1 FAAP20 PLS1 TRIM24 AHCTF1 FADS2 EFCAB11 SH3TC1 CSNK1A1 ABHD13 EPAS1 SPAG4 NELFCD PET117 PSMA4 LSM7 PARP14 PPP2CB NOL11 THOP1 PEX3 DPEP1 VMA21 MESD UQCRQ TOMM5 GNB1 UBR4 PHB1 SESTD1 XPOT SLC12A6 UHMK1 RNMT JAKMIP2 NBEAL1 LMNA MAN2B1 SLC25A1 TDP1 ITCH MCMBP SMARCAD1 EIF2AK3 PRKAR2A FTCD CEP57L1 GPN3 RPS7 RPS29 MRPS26 PARL GPS1 TBC1D24 PFN1 QARS1 RRAS MRPL13 ACSL3 UQCC6 WWOX YY2 DMD EDEM1 ADNP2 SF3B2 RPA3 SEC23B SPART RNF213 ARHGAP18 RETSAT COPB2 DDIT4 GAPDH MAN2A1 KPNA3 ITPKA HSP90B1 DHX58 AMZ2 KARS1 INTS14 CPSF7 CHTF8 ORM2 MGME1 IDE TBCK ERN1 COA3 CLDN1 TRIM44 SRSF10 CEP95 TAF2 CPT2 DHX32 D2HGDH RCN1 MCM10 EPHA2 MKI67 CRAMP1 COX16 CAPZB ZNF710 RAB7A CHLSN DDX47 NRF1 MIGA1 PRR14L TTI1 TUFM CSE1L DHX9 NDUFA10 MEN1 KLHL11 BAZ1B CUL7 EBP GRHPR C11orf24 POLR2B HINT1 KNTC1 GLTP SLC38A9 MAPKAPK5 VAT1 ALG9 HNRNPH3 GORASP2 SMARCE1 ANKZF1 NCOA7 CDC25B HSPA4L SNRPB2 HECTD4 MYH9 PSAT1 PHF20L1 PDS5A SVIL PKP3 RACK1 ECHDC1 ARMC9 CPN2 KPNA5 TBX4 TACC3 ZNF106 EEF1A1 DUSP6 DDA1 EXOC7 HYOU1 DDX5 NUP42 PRPF8 SCFD1 NAA20 RUSF1 GYG2 PIPOX MAPRE1 MYO5C NANS NUDT12 RFC5 AP2S1 EHD4 RAB5A SRPX2 GANAB RPP21 MUTYH PPP2R1A FLNA RNPEP BICD2 EIF3F NCAPG DCAF1 UBE4B PTPRU SLC39A14 ALPK2 ACOT11 CLCN2 HSBP1 SP5 GRK2 PRXL2A DPP4 ESF1 RYR2 APOF MYO19 ELOVL1 ANP32B ITGA2 RPN1 DTWD2 TANC1 ID1 ATP6AP1 ARL6IP5 RPL23A KANK1 SCARB1 ZNF593 DLG3 RPS18 SNX4 ARSB DCP1A UBXN4 MGRN1 MID1IP1 SLC7A11 DPP9 KYAT3 WDR33 BOP1 RBM3 CISD1 MIS18A F7 ATP5MF CLSPN SHMT2 H1-4 HSF2 SLC2A6 LONP2 ATM CLIC1 PET100 ACAA1 VPS13B NDUFS8 ACTA2 AJM1 EARS2 USO1 RPL11 EPS8L1 UNC13D PON3 TMEM245 GADD45A PDIA3 PEA15 NF1 CSN1S1 CEP85 PYGB ATP5PD PPP1CC AHSA1 MVB12B RARS1 ITFG1 AKR1B15 ATP5PO SSR2 CNOT11 AP5Z1 PAXIP1 ATP5ME SLC6A6 LRP1 TMEM97 ENDOG ASH2L AGT ACAP2 SURF4 SDCCAG8 TUBA3C SOD1 RIF1 ARAP1 DNAJC5 PC SEC11C IL4R TRAM1 BLOC1S4 SEC61B UGGT2 URB1 CSNK2B MTCH1 RPS25 KRT8 APOE THOC2 ZNF598 CCT2 MAT1A MIA3 NCAPH2 ALDH1B1 RABGGTB MINPP1 RGS14 DSC1 P4HA1 NDUFS2 KRT5 HEXB DHX37 SSR4 ITPKC ACTL6A TXNDC16 CYP4F2 CKAP4 SNRK TMEM276 DAD1 ECE1 RPS12 TTL EEF1D TONSL DDX21 OVCA2 COMMD8 MT-CO2 GGCX DAZAP1 ANKFY1 ALG3 COPS3 PLOD2 NME2 KAT8 HSPA9 PRKAR1A ZNF195 GINS1 MAGEF1 PUM3 NMD3 MRPL28 ARF1 PKN3 CCNJL CCS SERPIND1 IRAK2 KRT18 COPE STK24 CARD10 MSH6 EXOC4 H2BC12 CDK2AP1 ZNFX1 ZNF594 LCN15 IPMK GRN APOH MROH1 PKMYT1 MRPL33 CPT1A TRMT112 SYNM MRPL15 SHANK2 GALNT2 KLC1 ACSL6 MAD1L1 OPLAH UBE2Q1 LIG3 MRPS30 SRC AK4 TRAM2 POLA1 ALS2 NEU3 ZBTB7B NPC1 EBPL CDK5RAP2 MRPL11 FNDC3B RAD23B JUP BRAF HNF1A METTL26 TCAF1 FBXW11 RPL22 TBK1 NUP88 GNAS CLPTM1 A2M CIDEB EXOSC4 AQP11 ACOX1 RPL13A KDM5A JUND GPR107 ATP5MJ ANXA7 RPF1 PAQR7 FBXO3 TFG FBXO38 RIOK2 KRT2 AQP3 TRABD ATP9A NGRN FOXN3 ANAPC1 MFSD8 TUBB3 FN1 PTGR3 SLC4A11 IPO4 NARS1 UBA52 RBL2 FDPS DUT BLMH ACSL4 CSN2 SMARCA2 DCBLD2 MANEA ELP1 MTCL2 ABI2 DLST MACF1 NFE2L1 ATP5MG NDUFAF4 SLC25A32 MAP4 ACAP1 SRPRB ORC2 ATPAF1 ECI2 FCGBP LONP1 PYCARD IFT122 PHAF1 CIZ1 SMARCC2 PSMD11 SDF4 ITPR1 MATCAP1 HERPUD1 CCNB2 PMS1 RPLP0 PDCD4 COMT MRPL49 FBL ARHGEF28 CCT6A RNF20 MIER1 ODC1 TMED10 KAT7 MRPS23 AURKA STOML2 DOCK1 GTF3C1 ABCF3 SLC38A7 EIF4G3 ZMYND11 COG4 HAUS7 PIK3C3 COX7A2L SLC25A39 ABCB10 BLM MDM2 HLA-A COX15 MCM5 OSGEP APOB TNPO2 ZNF98 ERAP2 CUEDC2 POGLUT3 HK2 RPL26 TRPV4 CIDEC GRAMD4 PNMA1 ACY1 METTL14 PSME2 MCCC2 LYNX1 WDR59 SLC47A1 GMPPA NIPSNAP3A RB1CC1 NOL4L PCBP2 FARP2 MYC RPL7 PCBD1 PDCD6 PHGDH RPL34 PUF60 MBNL3 SERPINB12 F2 MAEA GALM ADAT1 SPOP TMEM94 DONSON DEGS1 TENT4B TXNL4A OGG1 SLC22A23 RPL10A RPTOR FLG SERPINH1 UBAP2L PMPCA DENND5B VMP1 BCAP31 COG5 NDUFV2 GM2A AZIN1 WDR81 SORD CDK17 GLS MYO7A SPC25 BCAS2 PTK7 LRIF1 TEX261 AGO2 CRNKL1 PKM TAOK2 MOGAT2 ATXN10 MPHOSPH10 TTC21B DYNC2I2 GBF1 AUP1 TBC1D8 POLA2 TMEM205 NPC2 ORC5 ATIC SDHAF3 DUS2 PTCD3 PLD1 NBL1 DCAF15 AIMP2 CLUH CCDC34 CD46 METTL3 RAD21 NKIRAS1 SCNN1A SUCO CPA4 RHOBTB3 QPRT AGPAT5 NDC80 STAU1 CENPF OSGIN2 BRD8 ATP5PF GNB2 C2orf72 BFAR SNX1 DNAH17 MCC ECPAS IFT172 MOAP1 ITGB2 TF FASTKD2 SLC26A6 CYP1A1 TOR3A SGCE FASN DERL2 ACD SEC61G RPL30 CTDSPL2 PBK PRF1 PEBP1 DARS1 CNPPD1 SLC10A6 CLDN4 PRPF40A MARS2 MGA AVL9 NPC1L1 RIN1 HS2ST1 NEDD9 TTC14 SLC2A3 RUMY1 RHEB CAT UBP1 MTOR CALM1 PPP4C NAV2 LARS1 ALYREF SCAND1 S100P PTPRK SLC25A16 IL6ST ZBED1 YME1L1 MALT1 TTC27 CLEC16A CCDC93 UGGT1 NGEF CASP1 SPCS2 SLC39A4 BRWD1 OSBPL2 PLXNA2 PRSS37 GNL3L EIF5 UQCRB EXOC6 RAD18 MTA3 POC5 KDM1A KIF5B PLCXD1 RINT1 NHLRC2 VPS13A UHRF1 ARL2BP VWA1 CELF2 SLC30A6 FGB EP300 SAV1 PSMA7 TOMM20 TRRAP ADGRG6 NDUFA3 F11 PJA2 KLHL26 RIDA BCS1L CUL3 COASY ORMDL3 SINHCAF GMDS C20orf204 PIGH NOL10 SMARCB1 DDB1 NIPSNAP2 DNAJC7 GON4L ANO6 SLC38A1 SBSN XRN2 VIRMA MXRA7 MED18 PARPBP LRRC42 TRIAP1 CYB5R3 PLCG1 XTBD1 COPG1 KGD4 ASB1 IDH2 ATG3 CHUK USP7 ETV4 HNRNPA1 PIAS2 RPL36A CAD ATP1A1 STS ATP2B1 B2M MDN1 UBIAD1 NTPCR TNFRSF21 FAM177A1 ARB2A SHPRH VAPA UQCR10 FBXO31 CPN1 ARID2 XRCC5 SNRPB ICAM3 ENC1 FOXRED2 RPL19 ARL14EP SLC12A4 SERPINA1 SAE1 CLCN3 LGI1 CORO1C NHP2 RAB36 BHMT UTP20 PER2 SUV39H1 CLTCL1 KIAA2013 CHPT1 CCND1 CAMK1 MTHFD2 MYL6 DCLRE1B FAXDC2 TOP2A ELOVL5 PUS7 FRMD6 TOMM6 HDAC1 KLHDC10 PGRMC1 TRPC4AP PPP1CB MTCL1 RPS11 SF3B5 RNPEPL1 AXIN1 ORMDL1 TMED9 TP53 NDUFB5 MRPL50 PTPN23 MIEF1 SP140 ABCC3 GNAI2 FBXO22 PTCHD4 TMX2 HDAC2 BSCL2 SERPINB1 PSME4 LRRC1 HNRNPA3 SERPINA4 FAU GPN1 DBI MAOB CHORDC1 GK LETM1 KIF3B SCAF8 KIF1B PATZ1 DST MBD3 ATR NUP155 COLGALT1 PIGU SCAMP3 CCNE1 MRPL18 NARF GPR39 KDM5B TMEM128 PYROXD1 GMEB1 RTCB S100A8 MTREX COX6C SARNP ARG1 KIAA1549 NES CNNM3 THAP2 MGAT5 SETD3 ZNF486 MBNL2 CRYZ SLC30A5 SGSH PSMB2 YBX1 SDAD1 PANK2 LIG1 TJP2 VWA8 CBX6 ITPR3 WDR6 PFDN1 SOS1 POGZ ELFN1 ITGAV KDM4B LARP4 MADD MSMO1 RTN4 NDUFS5 DEPDC7 ADIPOR2 AHCYL1 IGF2R DDX27 A2ML1 EXOSC10 TMEM33

Column: 12967_2023_4821_MOESM2_ESM.xlsx-HepG2-2-Mapped_Genes
Genes (190): RPL36AL PPP4R3C CELF1 KRT2 KRT77 KIF1A AHCYL2 MORF4L1 ACOT1 STXBP5L CLIC1 SLC47A2 KRT6B TYK2 HLA-G HACD2 NR2F2 KRT17 RUMY2 TRIM33 PSMA8 C4B_2 KDM5D PRSS3 DDX3Y PRMT8 DSG3 UQCRFS1 BTG1 RPL26L1 CREBBP ELMO2 SRSF12 ABCF2 PTBP2 APOBEC3F CCNB2 PIP5K1A DDAH2 TUBG2 ITPR1 H4C7 BTRC HNRNPA1L3 BHMT2 S100A7A DDX17 CASP12 YES1 ZNF248 SCN9A SNRPA SLC16A7 SERPINB3 AP1M2 EHD3 SIK1 TIAM1 SLC52A1 CHN1 DNM3 YY1AP1 DDX19B CAMK1D GMPR2 CDK18 SEC11A SH3BP1 SMARCA1 CSNK1A1L PKLR TCF12 NCOR2 ACSL5 APOBEC3A KLC4 AKR1C3 GSS ZNF366 PITPNA CSNK1E ITPKB KANK4 PPP2R1B HNRNPA1L2 SEC14L5 ATP6V0D2 LMBR1 HSPA4 JUP FBL DLG5 EIF3C PPP2CA TFCP2 MYO1B PABPC3 RPL3L PAPSS2 APOBEC3D FOXQ1 ATP2B4 MYL12A SEC23A MOB1A KRT3 EFTUD2 YWHAH UBE3A IQGAP1 ROCK1 TBX2 JAKMIP3 MYO1A SOS2 POLR2G KBTBD7 SMARCA4 YY1 SPOPL SPTB HBD ANP32A MZT2A HSPA2 HNF4G KCNK4 USP9X DYNLL2 DYNC1LI1 ATL1 UBE2NL RAB1B CTDSP1 ANO5 SNRPN NDUFC2-KCTD14 SLC2A14 DUSP7 BTBD1 TMEM183A KRT28 TUBB6 HSPA1B ORM1 UGGT1 FN3KRP ASAP2 AKR1B10 EFL1 SATB1 PLD2 CARD16 PRKCZ KRT16 PSMD4 HS3ST3A1 AKR1C2 CYFIP2 MYO1D CAB39 CDK6 KRT78 RAB35 PSMB5 CLTCL1 PRKAR1B KRT76 TMEM184B GNAZ ALG10B TMED4 UQCRH RHOA COPG2 GK3 VAMP3 TNPO1 DYRK4 TOP2B KRT26 MTA3 SBF2 HDAC1 RASA4 MRFAP1 NAPB POLR2J3 SLC25A30 NME1
